Source: Rummagene, which extracts columns of genes from supplementary tables. Genes are given as human symbols even where the study used another organism, and not in the table's order.

Genes (2245): A4GALT, ABCA13, ABCA5, ABCC1, ABCC3, ABCC5, ABCD3, ABHD11, ABHD2, ABLIM1, ACADM, ACAP2, ACAT1, ACKR3, ACTB, ACTG1, ACTN1, ACTN4, ACYP1, ADAM17, ADAM28, ADAR, ADD3, ADGB, ADGRF1, ADGRG1, ADGRV1, ADH1C, ADH7, ADIRF, ADM, ADRB1, AGO2, AGPAT2, AGR2, AGR3, AHCY, AHCYL1, AHI1, AHNAK, AHNAK2, AHSA1, AK7, AK9, AKAP14, AKAP9, AKIRIN2, AKNA, AKR1A1, AKR1B10, AKR1C1, AKR1C2, AKR1C3, AKR7A2, ALCAM, ALDH1A1, ALDH1A3, ALDH2, ALDH3A1, ALDH3B1, ALKBH5, ALMS1, ALOX15, AMIGO2, ANK3, ANKRD13A, ANKRD13D, ANKRD36C, ANKRD37, ANKRD42, ANKRD54, ANKRD65, ANKRD66, ANKUB1, ANKZF1, ANP32B, ANP32E, ANXA1, ANXA11, ANXA2, ANXA3, AOPEP, AP1G1, AP2S1, APIP, APLP2, APOBEC3A, APOBEC3G, APOL1, APOL2, APOL6, APOO, APP, APPL2, AQP3, AQP4, AQP5, ARAP2, AREG, ARF4, ARF6, ARFGEF3, ARFIP2, ARG2, ARHGAP18, ARHGAP32, ARHGAP39, ARHGEF28, ARID4B, ARID5B, ARL3, ARL4C, ARL4D, ARL6IP5, ARL8B, ARLN, ARMC2, ARMC3, ARPC2, ARPC3, ARPC5, ARPC5L, ARTN, ASAH1, ASNS, ASPH, ASS1, ATF3, ATF4, ATP12A, ATP1B1, ATP1B3, ATP2A2, ATP2B1, ATP2C2, ATP5F1C, ATP5F1E, ATP5IF1, ATP5MF, ATP5MG, ATP6V0A4, ATP6V0B, ATP6V0D1, ATP6V1D, ATP9A, ATXN2, AURKAIP1, AVPI1, AZI2, AZIN1, B2M, B3GNT5, B3GNT7, B4GALT4, B4GALT5, B9D1, BAG1, BAG3, BAG5, BAIAP2, BANF1, BASP1, BAZ2B, BBLN, BBOF1, BBS2, BBS4, BBS5, BBX, BCAM, BCAS1, BCCIP, BCL2L1, BCL6, BCLAF1, BCO2, BEX2, BHLHE40, BICDL2, BLOC1S1, BMAL2, BMP2, BNIP2, BNIP3, BPIFA1, BPIFA2, BPIFB1, BSG, BST2, BTF3, BZW1, C11orf16, C11orf97, C12orf75, C19orf33, C1QBP, C1R, C1S, C20orf96, C21orf58, C22orf15, C3, C5orf15, C6orf118, C6orf132, C6orf62, C9orf72, CA12, CABCOCO1, CACYBP, CALCOCO1, CALD1, CALM1, CALM2, CALM3, CALR, CAMK1D, CAMSAP2, CAPG, CAPN13, CAPN2, CAPN8, CAPS, CAPS2, CAPSL, CARD19, CARHSP1, CARS1, CASP1, CASP4, CAST, CASZ1, CAT, CATIP, CATSPERD, CAV2, CAVIN1, CBLC, CBX4, CBX5, CC2D2A, CCDC107, CCDC146, CCDC157, CCDC160, CCDC17, CCDC170, CCDC180, CCDC181, CCDC186, CCDC187, CCDC190, CCDC191, CCDC28A, CCDC30, CCDC33, CCDC34, CCDC39, CCDC40, CCDC69, CCDC74A, CCDC74B, CCDC78, CCDC80, CCDC85B, CCDC88B, CCDC88C, CCL20, CCN2, CCNA1, CCNB1IP1, CCND1, CCND2, CCNDBP1, CCNO, CCP110, CCPG1, CCT2, CCT3, CCT4, CCT5, CCT6A, CD109, CD164, CD164L2, CD24, CD38, CD44, CD46, CD55, CD59, CD63, CD68, CD74, CD81, CD9, CDC14A, CDC42, CDC42EP5, CDCP1, CDH3, CDHR3, CDHR4, CDK2AP1, CDK4, CDKN1A, CDKN2A, CDS1, CDV3, CDYL, CEACAM1, CEACAM5, CEACAM6, CEBPB, CEBPD, CEBPZ, CELF1, CEMIP, CENPM, CENPW, CEP126, CEP170, CEP350, CEP83, CEP95, CES1, CES4A, CETN2, CFAP100, CFAP126, CFAP144, CFAP157, CFAP184, CFAP210, CFAP221, CFAP251, CFAP263, CFAP276, CFAP298, CFAP299, CFAP300, CFAP36, CFAP43, CFAP44, CFAP45, CFAP46, CFAP47, CFAP52, CFAP53, CFAP54, CFAP57, CFAP65, CFAP69, CFAP70, CFAP73, CFAP74, CFAP77, CFAP90, CFAP91, CFAP95, CFAP97, CFDP1, CFL1, CFLAR, CFTR, CGN, CHCHD1, CHCHD10, CHD2, CHD4, CHI3L1, CHL1, CHMP2A, CHMP5, CHORDC1, CHST6, CHST9, CIAO2B, CIB1, CIBAR2, CIMAP1B, CIMAP3, CIMIP1, CIMIP2B, CIPC, CIRBP, CIRSR, CITED4, CKAP4, CKB, CLCA4, CLDN1, CLDN10, CLDN3, CLDN4, CLDN7, CLDND1, CLEC7A, CLIC1, CLIC6, CLINT1, CLIP1, CLK1, CLMB, CLMN, CLNS1A, CLSTN1, CLTA, CLTC, CLU, CLXN, CMIP, CMPK1, CMPK2, CMSS1, CMTM6, CMYA5, CNBP, CNDP2, CNIH1, CNKSR1, CNTRL, COA3, COG7, COL17A1, COL21A1, COPA, COPB2, COPRS, COQ4, CORO2A, COX14, COX17, COX4I1, COX5B, COX6A1, COX6B1, COX6C, COX7A2, COX7B, COX8A, COXFA4, COXFA4L3, CP, CPD, CPEB4, CPLANE1, CPM, CPT1A, CRABP2, CRACDL, CRACR2B, CRAT, CREB3, CREB5, CREG1, CRIP1, CRIP2, CRTAP, CRY2, CRYAB, CSNK1E, CSNK1G2, CSNK2A2, CSPP1, CST3, CST6, CSTA, CSTB, CSTPP1, CTNND1, CTSB, CTSC, CTSD, CTSH, CTSL, CTSS, CTXN1, CX3CL1, CXCL1, CXCL10, CXCL11, CXCL14, CXCL17, CXCL2, CXCL3, CXCL6, CXCL8, CXXC5, CYB561, CYB561A3, CYB5A, CYB5R1, CYBA, CYP1B1, CYP24A1, CYP3A5, CYP4B1, CYP4F3, CYP4X1, CYRIB, CYSTM1, DAD1, DALRD3, DAPP1, DAZAP2, DBI, DBN1, DCAF5, DCDC1, DCLRE1C, DDAH1, DDAH2, DDB1, DDIT3, DDIT4, DDR1, DDX17, DDX21, DDX3Y, DDX42, DDX60, DDX60L, DEDD2, DEFB1, DEGS2, DEK, DENND2B, DENND2C, DENND6B, DGKH, DGLUCY, DHCR24, DHRS7, DHRS9, DHX32, DHX40, DIAPH2, DIXDC1, DKC1, DKK3, DLEC1, DMKN, DNAAF1, DNAAF11, DNAAF3, DNAAF4, DNAH10, DNAH11, DNAH12, DNAH2, DNAH3, DNAH5, DNAH6, DNAH7, DNAH9, DNAI1, DNAI2, DNAI3, DNAI4, DNAI7, DNAJA1, DNAJA4, DNAJB1, DNAJB13, DNAJB2, DNAJB4, DNAJB6, DNAJB9, DNAJC3, DNAL1, DNALI1, DNMT1, DNPH1, DNTTIP2, DOC2A, DPCD, DPM3, DPY30, DRC1, DRC10, DRC12, DRC2, DRC3, DRC4, DRC8, DRC9, DSC3, DSE, DSG2, DSG3, DSP, DST, DSTN, DTHD1, DTX3L, DUOX1, DUOX2, DUSP1, DUSP18, DUSP4, DUSP5, DUSP6, DUSP7, DYDC2, DYNC2H1, DYNC2I1, DYNC2I2, DYNC2LI1, DYNLL1, DYNLRB1, DYNLRB2, DYNLT1, DYNLT2B, DYNLT4, DYNLT5, DZIP3, ECRG4, ECT2L, EEF1A1, EEF1B2, EEF1D, EEF2, EEIG1, EFCAB10, EFCAB12, EFHB, EFHC1, EFHC2, EFHD2, EFNB1, EGFR, EGR1, EHD4, EHF, EID1, EIF1, EIF1AX, EIF2AK1, EIF2AK2, EIF2S2, EIF2S3, EIF3A, EIF3D, EIF3E, EIF3G, EIF3H, EIF3K, EIF3L, EIF3M, EIF4A2, EIF4B, EIF4EBP1, EIF5A, EIF6, ELAPOR1, ELF1, ELF3, ELK3, ELOB, ELOVL5, EMB, EMP1, EMP2, ENAH, ENDOD1, ENDOG, ENKD1, ENKUR, ENO1, ENOSF1, ENPP4, ENPP5, ENSA, EPAS1, EPB41L4B, EPCAM, EPHX1, EPS8, EPS8L1, EPSTI1, ERBB3, EREG, ERGIC3, ERICH3, ERMP1, ERN2, ERRFI1, ETHE1, ETS2, ETV7, EVA1C, EVI5, EXOC4, EXPH5, EXT1, EZR, F11R, F3, FA2H, FABP5, FADS1, FAM107B, FAM114A1, FAM120A, FAM161A, FAM162A, FAM174A, FAM174B, FAM177A1, FAM184A, FAM216B, FAM221A, FAM227A, FAM229B, FAM3D, FAM47E, FAM81B, FANCE, FANK1, FARP1, FAT1, FAT2, FAU, FBL, FBLN1, FBXO32, FBXO34, FBXW9, FDFT1, FGFBP1, FGGY, FHAD1, FIS1, FKBP4, FKBP9, FLNA, FMNL2, FNDC3B, FOSL1, FOSL2, FOXA1, FOXC1, FOXJ1, FOXN3, FOXO1, FOXO3, FOXP1, FOXQ1, FRMD6, FRMPD2, FSCN1, FST, FTH1, FTL, FTO, FUT2, FXR1, FXYD3, FXYD5, FYB1, FZD6, G3BP1, G6PD, GABARAPL1, GABARAPL2, GABRP, GADD45A, GADD45GIP1, GAK, GAN, GAPDH, GAPVD1, GBP1, GBP2, GBP3, GBP4, GCC2, GCHFR, GCLC, GCLM, GCNT1, GCNT2, GDF15, GET1, GFER, GFM2, GFPT1, GGA1, GJA1, GJB2, GK, GLI3, GLIPR2, GLIS3, GLRX, GLTP, GLUL, GMDS, GMPR, GNA11, GNAQ, GNAS, GNE, GNG12, GNPDA1, GOLGA2, GOLGA3, GOLGB1, GOLIM4, GOLM1, GOLM2, GON7, GPAT3, GPATCH2, GPBP1, GPNMB, GPR162, GPRC5A, GPX2, GPX4, GPX8, GRIN3B, GRINA, GRN, GSDME, GSN, GSTA1, GSTA2, GSTK1, GSTO1, GSTP1, GTF2A2, GTF2E2, GTF2F1, GTF2H5, GTF2I, H1-10, H1-2, H2AC6, H2AJ, H2AZ1, H2AZ2, H3-3A, H4C3, HACD4, HAGH, HAGHL, HAS3, HBEGF, HDGF, HDHD3, HDLBP, HEBP1, HEBP2, HECTD1, HELZ2, HERC5, HERC6, HERPUD1, HES4, HEXIM1, HEY1, HIBADH, HIBCH, HIF1A, HILPDA, HIPK1, HIVEP1, HK1, HLA-A, HLA-B, HLA-C, HLA-DMB, HLA-DPA1, HLA-DRA, HLA-DRB1, HLA-E, HLA-F, HMGA1, HMGB2, HMGB3, HMGCS1, HMGN2, HMGN3, HNMT, HNRNPA1, HNRNPC, HNRNPD, HNRNPDL, HNRNPF, HNRNPH3, HNRNPK, HNRNPU, HOATZ, HOMER3, HS3ST1, HSBP1, HSD17B2, HSD17B7, HSH2D, HSP90AA1, HSP90AB1, HSP90B1, HSPA13, HSPA1A, HSPA1B, HSPA4, HSPA4L, HSPA5, HSPA8, HSPA9, HSPB1, HSPBP1, HSPD1, HSPE1, HSPH1, HYDIN, ICMT, ID1, ID3, IDH1, IDH2, IDI1, IDO1, IDS, IER2, IER3, IER5L, IFI16, IFI27, IFI35, IFI44, IFI44L, IFI6, IFIH1, IFIT1, IFIT2, IFIT3, IFIT5, IFITM1, IFITM2, IFITM3, IFT122, IFT140, IFT172, IFT22, IFT25, IFT27, IFT38, IFT43, IFT46, IFT54, IFT56, IFT57, IFT74, IFT80, IFT81, IFT88, IFTAP, IGBP1, IGF1R, IGF2BP2, IGFBP2, IGFBP3, IGFBP5, IGFBP6, IGFBP7, IK, IKBKB, IKZF2, IL18, IL1A, IL1RN, IL20, IL20RB, IL32, IL33, IMPDH2, INHBB, INPP1, INSIG1, INSR, INTS3, INTU, IPO7, IQCB1, IQCE, IQCK, IQGAP1, IQSEC1, IQUB, IRF1, IRF2, IRF2BP2, IRF3, IRF6, IRF7, IRF9, IRS1, IRX3, IRX5, ISCA2, ISCU, ISG15, ISG20, ITGA2, ITGA3, ITGA6, ITGB1, ITGB3BP, ITGB4, ITM2B, ITPRIP, JAG1, JHY, JPT1, JPT2, JTB, JUNB, JUND, JUP, KATNIP, KCNK1, KCTD12, KDELR1, KDM2A, KDM5B, KDSR, KHDC4, KIAA0232, KIAA0319L, KIAA0513, KIF13B, KIF19, KIF21A, KIF27, KIF3A, KIF3B, KIF5B, KIF9, KIFAP3, KLF13, KLF2, KLF3, KLF5, KLF6, KLHDC7B, KLHL5, KLHL6, KLK10, KLK11, KMT5C, KPNA3, KPNA6, KPNB1, KRAS, KRT10, KRT14, KRT15, KRT16, KRT17, KRT18, KRT19, KRT23, KRT5, KRT6A, KRT7, KTN1, KYNU, L3MBTL1, LAD1, LAMA3, LAMB3, LAMC2, LAMP3, LAMTOR2, LAP3, LARP6, LARS1, LASP1, LAYN, LCA5, LCN2, LDHA, LDHB, LDLR, LDLRAD1, LENG8, LGALS3, LGALS3BP, LGALS7, LGALS7B, LGALS9, LIAT1, LIF, LIMA1, LIMCH1, LIMK2, LIMS1, LIPH, LLGL2, LMLN, LMNA, LMO2, LMO4, LMO7, LNPEP, LOXL4, LPCAT4, LPIN1, LRAT, LRBA, LRG1, LRP10, LRP11, LRRC10B, LRRC23, LRRC34, LRRC4, LRRC46, LRRC71, LRRC73, LRRC75A, LRRC8A, LRRFIP1, LRRIQ1, LRTOMT, LRWD1, LSM4, LTBP4, LTF, LURAP1L, LXN, LY6E, LYN, LYPD2, LYPD3, LYZ, LZTFL1, MACC1, MAFF, MAML2, MANF, MAOA, MAP1A, MAP1B, MAP1LC3A, MAP1LC3B, MAP3K13, MAP3K19, MAP3K2, MAP9, MAPK10, MAPK15, MAPK3, MAPRE3, MARCKS, MARCKSL1, MAST4, MAT2A, MAT2B, MAZ, MB, MBP, MBTPS1, MCL1, MDH1, MDH1B, MDK, MDM4, ME1, MEAF6, MED21, MED25, MEF2A, MESP1, MET, METRN, METTL26, METTL27, MFSD1, MFSD6, MGAT4B, MGMT, MGST1, MGST2, MGST3, MICAL2, MICALL1, MICOS10, MICOS13, MID1IP1, MIDN, MIEN1, MIF, MINDY2, MKRN1, MLEC, MLF1, MLPH, MLXIP, MMP10, MMP13, MMP14, MMP24OS, MNS1, MOK, MORF4L1, MORF4L2, MORN1, MORN2, MORN3, MORN5, MPC1, MPC2, MPDZ, MPHOSPH6, MPST, MPZL2, MPZL3, MRNIP, MROH1, MRPL14, MRPL18, MRPL20, MRPL23, MRPL33, MRPL40, MRPL41, MRPL57, MRPS15, MRPS21, MRPS31, MRPS34, MRPS6, MS4A8, MSI2, MSMB, MSMO1, MSN, MSRB1, MT-ATP6, MT-CO1, MT-CO3, MT-CYB, MT-ND1, MT-ND2, MT-ND3, MT-ND4L, MT-ND5, MT1E, MT1X, MT2A, MTCH1, MTF1, MTHFD2, MTIF3, MTMR12, MTSS2, MTURN, MTUS1, MUC1, MUC13, MUC15, MUC16, MUC20, MUC21, MUC4, MUC5B, MVP, MX1, MX2, MXD1, MYC, MYCBP, MYEF2, MYH14, MYH9, MYL12A, MYL6, MYL9, MYO1E, MYO5B, MYO5C, MYO6, NAA20, NAA38, NAB2, NACA, NAMPT, NANS, NAP1L1, NAP1L4, NAPA, NARF, NBEA, NBR1, NCF1, NCF2, NCK2, NCOA7, NDRG1, NDUFA1, NDUFA2, NDUFA3, NDUFAF3, NDUFB1, NDUFB10, NDUFB2, NDUFB3, NDUFB7, NDUFC1, NDUFS3, NDUFS6, NDUFV2, NEBL, NECTIN1, NECTIN4, NEDD8, NEK10, NEK11, NEK5, NELFE, NET1, NEURL3, NFE2L1, NFE2L2, NFIA, NFIB, NFIC, NFKBIA, NFX1, NGFR, NHERF1, NHERF2, NHP2, NHSL3, NIBAN1, NICOL1, NIFK, NKTR, NME3, NME5, NME7, NMI, NOB1, NOP53, NOTCH3, NPEPPS, NPHP1, NPM1, NQO1, NR1D1, NR2F2, NR2F6, NRG1, NRIP1, NRP2, NSD3, NSMAF, NT5C3A, NUAK1, NUB1, NUCB2, NUCKS1, NUCLEOLIN, NUDC, NUDT4, NUP50, NUPR1, NWD1, OAS1, OAS2, OAS3, OASL, OCEL1, OCIAD2, OCLN, ODAD1, ODAD2, ODAD4, ODC1, ODF2L, OGFR, OMG, OPTN, ORAI2, OSBP, OSBPL1A, OSBPL6, OSBPL8, OSCP1, P4HA2, P4HTM, PA2G4, PABPC1, PABPC4, PACRG, PAICS, PAIP2, PALLD, PALMD, PAPOLA, PAPSS1, PARP12, PARP14, PARP9, PCK2, PCM1, PCSK1N, PCSK5, PDCD5, PDE4DIP, PDIA4, PDK4, PDLIM1, PDLIM4, PDLIM5, PDPK1, PDXDC1, PDXK, PEBP1, PEDS1, PER2, PERP, PFDN2, PFDN5, PFN1, PFN2, PGAP1, PGD, PGM2L1, PGPEP1, PHF11, PHF20L1, PHGDH, PHIP, PHLDA1, PHLDA2, PHLDA3, PHLDB2, PHTF1, PHYHIP, PI3, PIERCE1, PIGR, PIK3R3, PIR, PITX1, PJA2, PKD1, PKIG, PKN1, PLAAT2, PLAAT3, PLAAT4, PLAC8, PLAU, PLAUR, PLCD3, PLCE1, PLCG2, PLEC, PLEKHA4, PLEKHA5, PLEKHB1, PLEKHG3, PLEKHG7, PLEKHS1, PLIN2, PLIN3, PLIN5, PLK2, PLP2, PLPP2, PLPPR3, PLRG1, PLS1, PLSCR1, PLTP, PLXNB2, PML, PNISR, PNKD, PNKP, PNPLA2, PNPT1, PNRC1, POC1B, POLD2, POLD3, POLR1D, POLR2I, POLR2L, POLR3K, POR, PPA1, PPIA, PPIB, PPID, PPIL6, PPM1H, PPM1K, PPME1, PPOX, PPP1CB, PPP1R13L, PPP1R14C, PPP1R15A, PPP1R15B, PPP1R42, PPP1R7, PPP2CB, PPP2R2A, PPP6R1, PRDX1, PRDX3, PRDX5, PRDX6, PRKAR1A, PRKAR2A, PRKD2, PRMT1, PRNP, PROM1, PRR13, PRR15, PRR29, PRSS12, PRSS22, PRSS23, PSAP, PSCA, PSENEN, PSIP1, PSMA4, PSMB6, PSMB8, PSMB9, PSME1, PSME2, PSME4, PSMG3, PTBP1, PTBP3, PTEN, PTGES3, PTGR1, PTGS2, PTHLH, PTMA, PTMS, PTOV1, PTP4A2, PTPA, PTPN12, PTPN14, PTPRF, PUM1, PWWP2B, PYCARD, RAB10, RAB11A, RAB11FIP1, RAB25, RAB32, RAB36, RAB5IF, RABAC1, RABGAP1L, RABGGTB, RABL2A, RABL2B, RABL6, RAC1, RACK1, RAD9A, RAET1G, RALGAPA2, RALGDS, RAN, RAPH1, RARRES1, RARRES2, RASD1, RASEF, RB1CC1, RBBP8, RBCK1, RBM14, RBM47, RBP1, RBPJ, RBX1, RC3H1, RCAN3, RCN1, RDH10, REL, REPIN1, RERE, RESF1, RFX2, RFX3, RGCC, RGS22, RHBDD2, RHEB, RHOA, RHOB, RHOBTB2, RHOBTB3, RHOU, RHOV, RHPN1, RHPN2, RIBC1, RIC3, RICTOR, RIGI, RIIAD1, RIMS1, RIPOR2, RND3, RNF114, RNF130, RNF181, RNF19B, RNH1, RNPEP, ROMO1, ROPN1L, RORA, RP1, RPA3, RPGR, RPL10, RPL10A, RPL11, RPL12, RPL13, RPL13A, RPL14, RPL15, RPL18, RPL18A, RPL19, RPL21, RPL22, RPL22L1, RPL23, RPL23A, RPL24, RPL26, RPL27, RPL27A, RPL28, RPL29, RPL3, RPL30, RPL31, RPL32, RPL34, RPL35, RPL35A, RPL36, RPL36A, RPL37, RPL37A, RPL38, RPL39, RPL4, RPL41, RPL5, RPL6, RPL7, RPL7A, RPL8, RPL9, RPLP0, RPLP1, RPLP2, RPS10, RPS11, RPS12, RPS13, RPS14, RPS15, RPS15A, RPS16, RPS17, RPS18, RPS19, RPS2, RPS20, RPS21, RPS23, RPS24, RPS25, RPS26, RPS27, RPS27A, RPS27L, RPS28, RPS29, RPS3, RPS3A, RPS4X, RPS4Y1, RPS5, RPS6, RPS7, RPS8, RPS9, RPSA, RRAD, RRAGA, RRAS, RRBP1, RRM2B, RSAD2, RSBN1L, RSL1D1, RSL24D1, RSPH1, RSPH3, RSPH4A, RSPH9, RTP4, RUNDC1, RUVBL1, RUVBL2, RXRA, RYR1, S100A10, S100A11, S100A13, S100A14, S100A16, S100A2, S100A4, S100A6, S100A8, S100A9, S100P, SAA1, SAA2, SACK1A, SACK1F, SACK1H, SAMD9, SAMD9L, SAMHD1, SANBR, SAP18, SAR1B, SARAF, SAT1, SAXO2, SCAMP4, SCAND1, SCARB2, SCCPDH, SCD, SCGB1A1, SCGB3A1, SCNN1A, SCP2, SCPEP1, SDC1, SDC4, SDCBP2, SDF2L1, SDHC, SDR16C5, SEC14L1, SEC23IP, SEC31A, SECISBP2L, SELENBP1, SELENOM, SELENOP, SELENOW, SEM1, SERBP1, SERF2, SERINC2, SERINC5, SERP1, SERPINA1, SERPINB1, SERPINB3, SERPINB4, SERPINB5, SERPINB6, SERPINE1, SERPINE2, SERPINF1, SERPING1, SESN2, SESN3, SESTD1, SET, SETD5, SETX, SF3B2, SF3B6, SFN, SFXN3, SGMS2, SH3BGRL, SH3BGRL3, SH3D19, SHC1, SHFL, SHROOM3, SIGIRR, SIPA1L2, SIX1, SIX4, SKIC8, SKP1, SLAIN2, SLC11A2, SLC12A2, SLC15A3, SLC16A3, SLC16A7, SLC20A1, SLC25A28, SLC25A29, SLC25A37, SLC25A4, SLC25A5, SLC25A6, SLC27A2, SLC28A3, SLC2A1, SLC2A4RG, SLC31A1, SLC34A2, SLC35A3, SLC35E1, SLC38A1, SLC38A2, SLC38A6, SLC39A6, SLC3A2, SLC44A4, SLC4A4, SLC4A7, SLC5A3, SLC6A14, SLC7A1, SLC7A11, SLC7A2, SLC7A5, SLC9D1, SLCO4A1, SLFN11, SLFN13, SLFN5, SLITRK6, SLK, SLPI, SMAD3, SMAP2, SMARCA2, SMCHD1, SMIM14, SMIM19, SMIM22, SMPD2, SMYD2, SNAPC1, SNAPC3, SNRNP25, SNRPD1, SNRPD2, SNRPG, SNTN, SNU13, SNX14, SNX3, SNX6, SOAT1, SOD1, SOD2, SORBS2, SOWAHC, SOX15, SOX2, SOX4, SOX9, SP100, SP110, SPA17, SPACA9, SPAG1, SPAG16, SPAG17, SPAG6, SPAG8, SPATA13, SPATA17, SPATA18, SPATA33, SPATA6, SPATA6L, SPATS2L, SPCS1, SPDEF, SPEF1, SPEF2, SPG11, SPG7, SPINT1, SPINT2, SPIRE1, SPMIP6, SPP1, SPPL2B, SPRR1B, SPRR3, SPTAN1, SPTBN1, SPTSSB, SPTY2D1, SQLE, SQOR, SQSTM1, SRD5A3, SREBF1, SREK1, SRGAP3, SRI, SRP14, SRP9, SRSF4, SRSF5, SRSF7, SSB, SSBP4, SSH1, SSR2, SSR3, SSU72, ST13, ST14, ST3GAL1, ST6GAL1, ST6GALNAC1, ST8SIA4, STAM, STARD10, STAT1, STAT2, STING1, STIP1, STK33, STK36, STK38L, STMND1, STN1, STOM, STOML3, STOX1, STRBP, STX7, STXBP6, STYXL1, SUCO, SUDS3, SUGP2, SUGT1, SULT2B1, SUMO1, SUN1, SYAP1, SYNE1, SYNE2, SYNGAP1, SYNGR1, SYTL2, SYTL3, TACSTD2, TAF1D, TAGLN2, TALDO1, TAP1, TAPBP, TAX1BP1, TBC1D7, TBCA, TBX3, TC2N, TCEA1, TCEA2, TCF25, TCF4, TCIM, TCN1, TCP1, TCP11L2, TCTN1, TDP2, TEAD1, TECR, TEKT1, TEKT2, TENT4B, TEX26, TEX9, TFF3, TFRC, TGIF1, TGM1, TGM2, THBS1, TIMM10B, TIMM8B, TIMP1, TIMP3, TINAGL1, TIPE1, TJP3, TKT, TLE5, TLR2, TM4SF1, TM7SF2, TMBIM1, TMBIM6, TMC4, TMC5, TMEM106B, TMEM107, TMEM123, TMEM125, TMEM14B, TMEM154, TMEM165, TMEM184A, TMEM190, TMEM208, TMEM213, TMEM219, TMEM231, TMEM232, TMEM40, TMEM45A, TMEM45B, TMEM50B, TMEM54, TMEM59, TMEM63A, TMEM67, TMEM92, TMF1, TMOD3, TMPRSS4, TMSB10, TMSB4X, TMT1A, TNFAIP2, TNFAIP8, TNFRSF12A, TNFSF10, TNFSF13B, TNFSF9, TNRC6B, TOB1, TOGARAM1, TOGARAM2, TOMM20, TOP1, TOR1B, TP53BP1, TP53INP1, TP53INP2, TP63, TPBG, TPD52L1, TPGS2, TPI1, TPM2, TPM4, TPPP3, TPT1, TRAK1, TRANK1, TRIB2, TRIB3, TRIM14, TRIM2, TRIM22, TRIM29, TRIM38, TRIM5, TRIM56, TRMT112, TRNAU1AP, TRPC6, TRPV4, TSC2, TSC22D1, TSGA10, TSHZ2, TSLP, TSNAXIP1, TSPAN1, TSPAN13, TSPAN19, TSPAN3, TSPAN6, TSPAN8, TSPO, TSTD1, TTBK2, TTC21A, TTC29, TTC3, TTC9, TTLL10, TTLL5, TUBA1A, TUBA1B, TUBA1C, TUBA4B, TUBB, TUBB4B, TUBB6, TUBGCP2, TUSC2, TUSC3, TXN, TXNIP, TXNRD1, TYMP, UACA, UBA52, UBAC1, UBAP2, UBB, UBC, UBE2B, UBE2H, UBE2L6, UBL3, UBL5, UBN2, UBXN10, UBXN11, UCP2, UFC1, UFM1, UGCG, UGDH, UGP2, ULK4, UNC5B, UNC93B1, UPK1B, UPP1, UQCR10, UQCR11, UQCRC1, UQCRH, UQCRQ, USP18, USP8, UTRN, VAMP8, VAPA, VCF2, VDAC2, VEGFA, VEZF1, VILL, VMO1, VMP1, VPS13C, VPS35, VRK3, VSIG2, VSTM2L, VWA3A, VWA3B, WARS1, WDR19, WDR38, WDR45B, WDR49, WDR54, WDR90, WEE1, WFDC2, WNK1, WNT7B, WRAP53, WSB1, XAF1, XBP1, XPNPEP3, XPOT, XRN1, YAP1, YBX3, YWHAB, YWHAE, YWHAH, YWHAZ, ZBBX, ZBTB18, ZBTB20, ZBTB4, ZC2HC1A, ZC3HAV1, ZDHHC1, ZFP36, ZFP36L1, ZFP36L2, ZG16B, ZKSCAN1, ZMAT3, ZMYND10, ZNF106, ZNF165, ZNF264, ZNF273, ZNF428, ZNF440, ZNF487, ZNF587, ZNF664, ZNF680, ZNF750, ZNF791, ZNFX1, ZNHIT1, ZNHIT2, ZNHIT6, ZSCAN18, ZYX
Column: media-1.xlsx-48hpi_remdesivir-ids; media-1.xlsx-48hpi_remdesivir-gene

Genes (26): ACKR3, CA12, CAPG, DSG3, DUSP6, DUSP7, FABP5, GPNMB, H1-0, IGFBP6, KRT14, KRT16, KRT17, KRT18, KRT6A, LGALS7, LGALS7B, S100A10, S100A14, S100A2, SDC1, SERPINB5, SFN, SH3BGRL3, SPRR1B, TIMP1
Column: media-3.xlsx-Sheet2-Unnamed_0
Caption: of some of these same ISGs including GEM (Fig. 4D), RIPK2, PIM3, and ODC1 (**Supplemental table 3**)

Genes (13): ATP1B3, CLDN1, COL17A1, FBLN1, FGFBP1, GPNMB, KRT14, KRT15, KRT5, LOXL4, S100A10, TP63, WNT10A
Column: media-3.xlsx-Sheet2-Unnamed_1
Caption: of some of these same ISGs including GEM (Fig. 4D), RIPK2, PIM3, and ODC1 (**Supplemental table 3**)

Genes (130): AGR3, AKAP14, ALDH3B1, ANKRD66, ARL3, ARLN, B9D1, BASP1, C11orf97, C12orf75, CALM1, CAPS, CAPSL, CARS1, CAST, CCDC170, CCDC33, CD59, CD74, CETN2, CFAP144, CFAP251, CFAP276, CFAP90, CFAP95, CIB1, CIBAR2, CIMAP1B, CIMAP3, CIMIP1, CKB, CRIP1, CST6, CTSS, CTXN1, CYP4B1, CYSTM1, DMKN, DNAAF11, DNAI4, DNAI7, DNPH1, DPCD, DRC1, DRC2, DRC9, DYNLL1, DYNLRB2, DYNLT1, DYNLT2B, DYNLT4, ECRG4, EFCAB10, ENDOG, ENKUR, EZR, FAM216B, FAM229B, FAM81B, H2AJ, HIPK1, HMGN3, HOATZ, IFT22, IFT43, IFT57, IGFBP7, IK, KIF9, LIAT1, LRRC10B, LRRC23, LRRC46, LYPD2, MLF1, MORN2, MORN5, MSMB, NME5, NQO1, ODAD2, ODAD4, PACRG, PIERCE1, PIGR, PLAC8, POLR2I, PPIL6, PPP1R7, PRDX5, PRKAR1A, PSCA, PSENEN, ROPN1L, RPA3, RRAD, RSPH1, RSPH4A, RUVBL1, RUVBL2, SAA2, SCGB3A1, SLC34A2, SMIM22, SNTN, SOD1, SPA17, SPAG16, SPAG6, SPMIP6, SRI, STMND1, STOML3, TCTN1, TEKT1, TMEM190, TMEM231, TPPP3, TSPAN1, TSPAN19, TSTD1, TUBA1A, TUBA4B, TUBB4B, UCP2, UFC1, VCF2, VWA3B, WDR38, WDR54
Column: media-3.xlsx-Sheet2-Unnamed_2
Caption: of some of these same ISGs including GEM (Fig. 4D), RIPK2, PIM3, and ODC1 (**Supplemental table 3**)

Genes (6): AQP3, CLCA2, CSTA, KRT4, LY6D, S100A8
Column: media-3.xlsx-Sheet2-Unnamed_3
Caption: of some of these same ISGs including GEM (Fig. 4D), RIPK2, PIM3, and ODC1 (**Supplemental table 3**)

Genes (20): CEACAM6, CSTA, CXCL8, H1-0, IGFBP5, IL1RN, KRT16, KRT18, KRT7, LGALS7, LGALS7B, PI3, RARRES1, S100A16, S100A8, SERPINB1, SLPI, SPRR1B, TMEM45A, TMSB4X
Column: media-3.xlsx-Sheet2-Unnamed_4
Caption: of some of these same ISGs including GEM (Fig. 4D), RIPK2, PIM3, and ODC1 (**Supplemental table 3**)

Genes (26): C3, CAPN13, CD74, CEACAM6, CP, CTSC, CXCL1, GABRP, HLA-DRA, IFITM1, IFITM3, LYPD2, MSMB, MUC5B, PI3, PIGR, PRSS23, RARRES1, SCGB1A1, SCGB3A1, SLC4A4, SLPI, TGM2, TMEM45A, VMO1, XBP1
Column: media-3.xlsx-Sheet2-Unnamed_5
Caption: of some of these same ISGs including GEM (Fig. 4D), RIPK2, PIM3, and ODC1 (**Supplemental table 3**)

Genes (65): AGR3, AHSA1, AKAP14, ALDH3A1, B3GNT7, C12orf75, CALM1, CAPS, CAPSL, CAST, CCDC170, CETN2, CFAP144, CFAP276, CFAP90, CFAP95, CIB1, CIBAR2, CIMAP1B, CIMAP3, CIMIP1, CKB, CRIP1, CTSS, CYSTM1, DNAI4, DPCD, DRC1, DYNLRB2, DYNLT2B, ECRG4, EZR, FAM216B, FAM229B, FAM81B, HIPK1, HOATZ, HSP90AA1, IGFBP7, IK, MLF1, MORN2, NQO1, PACRG, PIERCE1, PLAAT3, PLAC8, PPIL6, PRDX5, PRKAR1A, PSCA, ROPN1L, RSPH1, SAA2, SMIM22, SOD1, SPA17, SPMIP6, SRI, TMEM190, TPPP3, TSPAN1, UCP2, UFC1, WDR54
Column: media-3.xlsx-Sheet2-Unnamed_6
Caption: of some of these same ISGs including GEM (Fig. 4D), RIPK2, PIM3, and ODC1 (**Supplemental table 3**)

Genes (13): AMOTL2, BCL2, CXCL1, CXCL2, FOXP1, H3-3B, JADE1, KRT80, MUC5B, PPARGC1A, SLC6A14, TRIM8, YTHDC1
Column: media-3.xlsx-Sheet2-Unnamed_7
Caption: of some of these same ISGs including GEM (Fig. 4D), RIPK2, PIM3, and ODC1 (**Supplemental table 3**)

Genes (88): AGR3, AHSA1, AKAP14, B9D1, BTG3, CAPS, CAPSL, CARHSP1, CCDC170, CCNO, CDC20B, CDK1, CDKN2A, CETN2, CFAP144, CFAP251, CFAP276, CFAP90, CFAP95, CHORDC1, CIBAR2, CIMAP1B, CIMAP3, CIMIP1, CKB, CTXN1, DHFR, DPCD, DRC9, DYNLL1, DYNLT2B, E2F7, ENKUR, FAM229B, FAM81B, FOXJ1, FOXN4, H1-2, HOATZ, HSP90AA1, IFT22, IFT43, IFT57, IK, ISYNA1, KIF9, LRRC23, LRRC26, LRRC46, LRWD1, LYZ, MGMT, MLF1, MORN2, MYCL, NEK2, NME5, NME7, PIERCE1, PLK4, POGLUT3, POLR2I, PSENEN, PSIP1, PSMC3, PTGES3, RANBP1, ROPN1L, RSPH1, RSPH4A, RUVBL1, RUVBL2, SPA17, SPAG16, SPAG6, SSB, STIL, TEKT1, TM7SF3, TMEM106C, TMEM231, TPPP3, TUBA1A, TUBB4B, UCP2, UFC1, WDR54, YWHAH
Column: media-3.xlsx-Sheet2-Unnamed_8
Caption: of some of these same ISGs including GEM (Fig. 4D), RIPK2, PIM3, and ODC1 (**Supplemental table 3**)

Genes (86): ACSL1, AKR1B1, ANXA1, ANXA4, APLP2, ARL6IP5, ASCL3, ATP1A1, ATP6V0A4, ATP6V0B, ATP6V1A, ATP6V1C2, ATP7A, BCL2, BSND, CD9, CDA, CELF2, CFTR, CLCNKB, CNN3, COX5B, COX7B, CRYM, DDAH2, DHRS7, DMRT2, EFHD1, EPCAM, FOXI1, FOXP1, GOLM1, HEPACAM2, HES6, HILPDA, IGFBP5, IMPA2, IQGAP2, IRAG2, ITPR2, KCNMA1, KLHL23, KRT18, KRT7, KRT8, LIMA1, MAF, MGAT5, MPC1, MYO6, NCALD, NEDD4L, NEURL1, NREP, PDE1C, PLCB4, PLCG2, POSTN, PPP1R12B, PPP1R14B, PRKAG2, RALA, RARRES2, RASSF6, SC5D, SEC11C, SEMA3C, SLC12A2, SLC35F3, SNTB1, SORL1, SOX4, SP110, ST14, STAC2, STAP1, TBC1D1, TBC1D4, TFCP2L1, THBS1, TMEM61, TPD52, TPM1, TRIM8, TWSG1, VEGFB
Column: media-3.xlsx-Sheet2-Unnamed_9
Caption: of some of these same ISGs including GEM (Fig. 4D), RIPK2, PIM3, and ODC1 (**Supplemental table 3**)

Paper: PMC7587775 (part 3 of 3)
